Source: Rummagene, which extracts columns of genes from supplementary tables. Genes are given as human symbols even where the study used another organism, and not in the table's order.

Genes (7): IL7R FAS CD8A CCR6 GATA3 CD28 CD4
Column: jciinsight-10-184491-s299.pdf-3-Antibody

Paper: PMC11949015
